Gene lists read by software from the paper's tables and supplementary files (Rummagene). Names were converted to human gene symbols, whatever the organism studied; row order is not kept.

Genes (57): ELOVL1, PCDH12, CLIC5, RHOC, PLOD3, CD93, CA4, GJA4, TM4SF1, BCL6B, CD300LG, CLEC14A, ADCY4, IFITM2, CPNE2, NR1H3, CCM2L, KANK3, MMRN2, FUT1, SLC29A1, CRIP2, NECTIN2, S100A16, RBP7, IFITM3, TINAGL1, AVPR2, CDC42EP5, PDE2A, ARHGEF15, DIPK2B, RAMP3, ADGRF5, PIGT, COXFA4L2, TCN2, SYN2, LRRC32, TEK, RAPGEF3, SOX17, GNAZ, SCN4A, ROBO4, BMP6, NOTCH4, ESAM, HSPA12B, ARAP3, CLDN5, FRMD3, CDH5, VWF, RASIP1, PKN3, LDB2
Column: pgen.1000754.s005.xls-Table_S3-Unnamed_2
Caption: = 49 RefSeqs/48 genes, Table S2, (90% CI: 28–49) and n = 59 RefSeqs/genes, **Table S3**  59 RefSeqs/genes of the visceral fat cluster in Figure 3.(0.03 MB XLS)  Click here for additional data file

Genes (93): RASIP1, S100A16, CRTAC1, PDE2A, CCM2L, GIMAP4, PCDH19, GIMAP8, TM4SF1, GINS3, EMCN, RBP7, NOSTRIN, SLC12A2, SNRK, CARD10, CRHBP, LDB2, OLFML2A, CDC42EP5, GNAZ, ARAP3, IFITM2, FLI1, CLIC5, ZNF285, CD300LG, FGD5, ANKRD29, PLCG2, FAM241A, ESAM, OLFM1, AFAP1L1, FAM107A, PLOD3, AVPR2, SHE, TCIM, PLXNA2, EPB41L3, TNFSF10, SCN4B, TM4SF18, CRYZ, PRKCH, PTPRB, IFITM3, DOCK6, PPP1R16B, NOTCH4, GRAMD1C, SP110, SYN2, COXFA4L2, TMEM71, TCN2, MPZL2, DIPK2B, GIMAP2, PIGT, CYYR1, CLIC2, PLPPR4, BCL6B, ARHGEF15, MYO5C, LRRC32, DKK2, RAPGEF4, SOX7, KANK3, CLDN5, ROBO4, CPNE2, PCDH12, PKN3, LAMA4, CCDC102B, STARD8, ADGRF5, MYRIP, CLEC14A, MMRN2, TINAGL1, FAM110D, ADCY4, CLEC1A, FXYD6, ARHGEF3, TSPAN5, RAMP3, FRMD3
Column: pgen.1000754.s007.xls-Table_S5-Unnamed_2
Caption: (P = 10−23); the union of the clusters contained 129 RefSeqs/128 genes (Figure 5A, **Table S5**)  129 RefSeqs corresponding to 128 genes in the A-module.(0.04 MB XLS)  Click here for additional data file

Genes (47): CLEC1A, GIMAP8, PTPRB, CRHBP, TEK, SNRK, FLI1, PRKCH, ADGRF5, MYRIP, AFAP1L1, ANKRD29, STARD8, SHE, LDB2, CLIC2, GINS3, GIMAP4, TNFSF10, TIE1, TLR3, CDH5, SOX7, SP110, CYYR1, EPB41L3, CALCRL, DKK2, GIMAP2, ADRA2A, PECAM1, SCN4B, CCM2L, MPZL2, EMCN, PLCG2, MYO5C, PPP1R16B, FGD5, CLEC14A, ARHGEF3, TMEM71, NOSTRIN, PLPPR4, FXYD6, PCDH19, FAM241A
Column: pgen.1000754.s004.xls-Table_S2-Unnamed_2
Caption: resulting patient groups. Two of the 60 tissue clusters (n = 49 RefSeqs/48 genes, **Table S2**)  49 RefSeqs corresponding to 48 genes of the atherosclerotic arterial wall/IMA cluster in Figure 2.(0.02 MB XLS)  Click here for additional data file

Paper: PMC2780352
